Paper: PMC5620169
Gene lists read by software from the paper's tables and supplementary files (Rummagene). Names were converted to human gene symbols, whatever the organism studied; row order is not kept.

Column: oncotarget-08-67227.nxml--Gene
Caption: (Life Technologies, USA) using Sybr Green Master Mix (Qiagen) with primers listed in Table **1**  Primer sequences and amplicon lengths for qPCRCaspase-3ClusterinERCC4GATA4HK-2MEF2cGAPDHHPRT1PPIA
Genes (5): ERCC4, GAPDH, GATA4, HPRT1, PPIA
